Paper: PMC10628701
Gene lists read by software from the paper's tables and supplementary files (Rummagene). Names were converted to human gene symbols, whatever the organism studied; row order is not kept.

Column: main.nxml--Benchmark
Caption: **Table 2**  Comparison between the suggested AMVOA proposed and other metaheuristics utilized in the CEC-BC-2017 test suitef1STDf2f3f4F5F6F7F8F9F10
Genes (6): F9 F8 ATP5PF F10 F5 F7
